Gene lists read by software from the paper's tables and supplementary files (Rummagene). Names were converted to human gene symbols, whatever the organism studied; row order is not kept.

Genes (10): CYP1A2, HSP90AA1, HIF1A, CYP3A4, HNF4A, TNF, RELA, ABCB1, ESR2, ESR1
Column: main.nxml-Table_1-Protein

Genes (128): NR1D2, SCO2, EGLN1, KDM1A, NADK, SLC5A2, GPR35, CA4, MMP13, COG2, SLC28A3, TDP1, MAOA, CYP1A2, GC, ESR1, TOP2A, SLC5A4, ADRA2C, GRIA2, MMP12, TUBB2B, CITED2, MIF, CA12, PSMB1, APPL1, ADORA1, TYK2, GLRA1, IMPDH1, ROCK2, KCNA5, PAPOLA, CYP3A4, CACNB4, PTGS1, CYP19A1, HTR1E, PDGFRA, CA5B, HSP90AA1, SLC6A5, NR1I2, SLC5A1, CSNK2B, CACNA1B, THRA, BLM, GSX2, TUBA1A, CYP1B1, CA7, ACVRL1, NAGK, NFKB1, ADORA2A, CETP, F2, HNRNPR, ZEB2, VEGFB, NAT1, ABCB1, IL2, PAFAH1B2, CA6, CASP9, ALOX15, CA14, FABP1, HMGB2, NXT1, ABCG2, TTR, DUSP3, GRB14, RPS6KA3, NFE2L2, APOBEC3A, TRIM24, ZNF692, MMP8, PLIN5, CA3, PTPN7, PEBP1, CLK4, RARG, DNMT1, CA2, CA13, HSD17B1, GRIN1, BCL2A1, XDH, PLIN1, SLC2A1, F13A1, GALK1, TNF, MMP2, DRAP1, HIF1A, ADRA2B, RIPK2, CTDSP1, CDC26, ESR2, HSD17B10, FGF1, ALOX12, APEX1, KEAP1, CA5A, RELA, FES, NR2F2, GRIK1, CTSD, GALR3, HNF4A, GAD1, CA1, CSDE1, MMP7, KLF5, PTPN1
Column: mmc3.xlsx-Sheet1-NR3C2

Paper: PMC12143321
